Source: Rummagene, which extracts columns of genes from supplementary tables. Genes are given as human symbols even where the study used another organism, and not in the table's order.

Genes (6): IL17A, IL17B, IL17C, IL17D, IL17F, IL25
Column: pbio.3003462.s009.xlsx-1_summary_data-IL17_cytokine; pbio.3003462.s009.xlsx-2_individual_expt-IL17_cytokine

Genes (43): AFF1, ARHGEF12, ARRDC3, CBLB, CDR2, CLU, DDI2, DPYSL2, ERO1B, FBXO30, FBXO34, FOXP1, GDA, GLCCI1, GOLPH3L, HBP1, IRS2, LPXN, MBTPS1, MXI1, NXPE2, OPTN, PDZK1IP1, PIK3CA, RAB30, RAB43, RALGPS2, RICTOR, RIOK3, RNF122, RNF19A, SESN3, SLC43A2, SLC7A8, TCP11L2, TMOD1, TOR1AIP2, TRAK2, TSPAN8, UBE2H, UCP2, WDR45, ZMAT2
Column: pbio.3003462.s013.xlsx-Gene_Set_Gene_List-Foxo3_Target_Genes

Genes (166): ABCC12, ABRACL, ACTB, ACTR3, ADARB1, ANXA5, AP1AR, ARC, AZIN1, B4GALT1, BATF2, BBIP1, BCL2L14, BTBD2, C12orf57, C14orf119, CAP1, CAPN8, CCBE1, CCDC47, CCN2, CCN4, CD2BP2, CDCA7L, CDH3, CENPV, CFAP36, CHMP5, CNTNAP4, COG1, DCSTAMP, DIXDC1, EDN1, EEF1B2, EGFL6, EGR1, EGR2, EGR3, EIF3H, ELP5, EPB41, ETS2, FAM32A, FHOD3, FLNB, GIN1, GLYCTK, GRPEL2, HAS2, HIF1A, HINT3, HOMER1, IFNGR2, IL12A, IL24, IRF3, ITGAV, JUN, KCNJ16, KCNK1, KCTD10, KCTD20, KDM3A, KIFC1, KLF12, KLHL20, LAMB3, LENG8, LHFPL7, LIMA1, LITAF, MAGED1, MAML2, MAP3K14, MCL1, MDM4, MED17, MED9, MEGF8, MEIS1, METTL18, MEX3B, MEX3C, MICAL2, MRPS14, MRPS18B, MYL12A, MYO5C, MYSM1, NDUFAF1, NDUFS5, NES, NFATC2, NGDN, NUDT5, ODC1, OFD1, OSGEPL1, OSGIN2, OTC, OTOR, P3H1, PDLIM5, PFDN1, PFN1, PHLDB1, PHLPP1, PIK3R1, PLEKHG3, PLOD3, POLR2K, PPIF, PPME1, PPP4R2, PTER, PTGS2, PTPRC, RGS4, RIMOC1, RNF144A, RPL24, RPL32, RPS27A, RSU1, SEC24C, SERTAD1, SF3B6, SHC1, SLC39A9, SMYD2, SND1, SNX19, SRSF8, SST, STK10, SYT2, TADA3, TARS1, TBX3, TCF7, TK2, TMBIM6, TNKS2, TPCN1, TPRKB, TRIM8, TRMT112, TSPAN6, TSSC4, UBLCP1, UQCRH, USE1, USF1, UTP3, VDAC3, WNK1, XAB2, YWHAZ, ZC3H13, ZKSCAN3, ZMYND8, ZNF175, ZNF408, ZNF548, ZNF562, ZNF585B
Column: pbio.3003462.s013.xlsx-Gene_Set_Gene_List-Elk1_Target_Genes

Paper: PMC12697970
